Paper: PMC8673836
Gene lists read by software from the paper's tables and supplementary files (Rummagene). Names were converted to human gene symbols, whatever the organism studied; row order is not kept.

Column: elife-70412-supp1.docx-5-Genes
Caption: TNBC had the highest ZHX2 amplification rate in all breast cancer subtypes (Figure 1C, **Supplementary file 1a**)  Supplementary files.(a) Amplification status of ZHX2 in different breast cancer subtype. (b) The clinical information of the TNBC patient samples. (c) Top DNA-contacting residues in HD2/3/4 along with their evolutionary conservation. (d) MM/PBSA Calculations of the Free Energy (ΔH-TΔS) for Homeobox 2-4 dsDNA complexes. (e) Top C-terminal helix residues in the Homeobox 2-4 contributing the most DNA binding enthalpy. (f) Real-time PCR primers used in this study
Genes (17): ADM AKAP12 ALDOC AP2B1 BNIP3 CCNG2 COX20 HIF1A KDM3A NDRG1 OXSR1 PNRC1 PTGES3L RUNDC1 TMEM45A WSB1 ZHX2
